Paper: PMC12113278
Gene lists read by software from the paper's tables and supplementary files (Rummagene). Names were converted to human gene symbols, whatever the organism studied; row order is not kept.

Column: life-15-00776.nxml-Table_2-Gene_ID
Genes (26): AMBP, APOA1, APOC3, APOE, C4B, CFB, CFD, CPN2, FLT1, FN1, HPX, IGFBP4, INHBA, ITIH2, ITIH3, MMP7, NAAA, NID1, PGF, PPID, PRKACA, PTGS2, PTK6, RAN, SIGLEC6, VWF
